Paper: PMC3108222
Source: Rummagene, which extracts columns of genes from supplementary tables. Genes are given as human symbols even where the study used another organism, and not in the table's order.

Column: 1753-6561-5-S4-S27.nxml--Gene
Caption: We searched for polymorphisms in the coding sequences (CDSs) of TLRs (TLR**1**)  Distribution of polymorphisms in CDSs of porcine PRRsTLR1TLR2TLR3TLR4TLR5TLR6TLR7TLR8NOD2DDX58 (RIG-I)IFIH1 (MDA5)
Genes (11): TLR7 TLR8 TLR1 TLR4 TLR6 RIGI TLR3 IFIH1 TLR5 TLR2 NOD2
